Paper: PMC9463806
Gene lists read by software from the paper's tables and supplementary files (Rummagene). Names were converted to human gene symbols, whatever the organism studied; row order is not kept.

Column: 12885_2022_10053_MOESM2_ESM.docx-0-Genes
Caption: (Bioneer, Daejeon, Korea) designed and used for qPCR analysis are listed in Supplementary Tables S**1**  Additional file 2: Supplementary Table S1. Real-time PCR primers sequence for genes with hypermethylated DMRs
Genes (6): EPAS1 LAMA5 GNG7 AXIN2 WNT9A LPAR3
